Paper: PMC11694061
Source: Rummagene, which extracts columns of genes from supplementary tables. Genes are given as human symbols even where the study used another organism, and not in the table's order.

Column: can-24-1093_supplementary_data_suppsd.pdf-0-Unnamed_2; can-24-1093_supplementary_data_suppsd.pdf-1-Unnamed_2
Genes (8): C5, C4A, C2, C9, C7, C12orf57, C3, C6

Column: can-24-1093_supplementary_data_suppsd.pdf-1-Unnamed_1
Genes (14): UBA7, MAB21L3, C3, ENPP3, C4A, C9, C7, ACKR2, C6, DIO2, C12orf57, CENPX, C5, C2
